Source: Rummagene, which extracts columns of genes from supplementary tables. Genes are given as human symbols even where the study used another organism, and not in the table's order.

Genes (5): NLRC5 KPNA1 PARP14 DTX3L PARP9
Column: v1.xml-Table_3-Transcript

Paper: PMC6100733
